Paper: PMC11880565
Gene lists read by software from the paper's tables and supplementary files (Rummagene). Names were converted to human gene symbols, whatever the organism studied; row order is not kept.

Column: 41467_2025_57293_MOESM1_ESM.pdf-0-IGLV2_23
Genes (42): ADGRG5, AIM2, B4GALNT2, BANK1, BTLA, CCR2, CD19, CD2, CD38, CD79B, CLDN8, CLEC4C, COL19A1, CPA4, CXCL10, CXCL11, DCD, DDX53, ENAM, FCRL1, FCRLA, GZMB, IDO1, IL18RAP, IL2RG, IL7R, JCHAIN, KLHDC7B, LAMP3, MS4A1, NIBAN3, PCP4L1, PKHD1, PLAC8, SELL, SLAMF6, SLC12A3, SLC6A14, SPIB, STAP1, TCL1A, TLR10

Column: 41467_2025_57293_MOESM1_ESM.pdf-4-MUC7
Genes (424): ABCA10, ABCA8, ACADL, ACBD7, ACKR1, ACTA1, ACTG2, ADAMTS1, ADAMTS14, ADCYAP1, ADGRG4, ADH1B, ADH1C, ADRA1A, AGBL1, AIF1L, ALDH1L1, AMPD1, ANK2, ANO3, ANO4, APBA2, APELA, APOB, APOD, APOE, APOF, APOLD1, AQP7, ARHGAP40, ART1, ASTL, ASTN1, ATF3, ATP4A, B3GALT1, BCHE, BMP5, C11orf96, C2CD4A, C2CD4B, C6, C7, CA4, CACNG8, CADM3, CALHM1, CAPN6, CASP14, CASQ2, CAVIN2, CBLL2, CBLN4, CCDC178, CCER1, CCL21, CCL28, CCN2, CD1B, CD1C, CD1E, CD300E, CD300LG, CD36, CDH19, CDO1, CDRT15, CDSN, CDX1, CHRDL1, CHRNA6, CHST9, CIDEA, CIDEC, CIMIP7, CLDN14, CLDN24, CLDN8, CLEC10A, CLEC4F, CLEC6A, CLEC9A, CLPS, CLTRN, CNMD, CNN1, CNTFR, COL11A1, CRTAC1, CSRNP1, CST1, CST9, CTSG, CXCL1, CXCL2, CXCR1, DAPL1, DBH, DCAF4L1, DCD, DCDC2C, DCX, DDC, DEFB1, DEPP1, DES, DKK4, DLEU7, DLK1, DNASE1L3, DPP10, DPT, DSG1, DUSP2, ECRG4, EFCAB9, EGR1, EGR2, EGR3, ELF5, EMP1, EN2, EPYC, ERN2, ERRFI1, F3, FABP4, FABP7, FAM107A, FAM216B, FAM217A, FAM3D, FAM9A, FCER1A, FCGR3A, FCN1, FCN2, FCRL4, FDCSP, FGF5, FGF9, FHL5, FIGNL2, FLG2, FLT3, FOS, FOSB, FOXD4L3, FOXD4L6, FOXI1, FSD2, FXYD1, FZD2, G0S2, GABRP, GADD45B, GARIN4, GBX1, GCSAML, GDF10, GLYAT, GNAT3, GOLGA6L2, GOLGA6L22, GOLGA6L6, GOLGA8T, GPC3, GPD1, GPM6A, GPR151, GREM2, GRIA1, GRM1, GRM5, GRM8, GSTA1, H1-2, H1-3, H1-4, HAPLN4, HBA1, HBA2, HBB, HBEGF, HCN1, HECW1, HEMGN, HEPACAM2, HIF3A, HLF, HMGCLL1, HOXA11, HOXA9, HPSE2, HS3ST3A1, HSPA1A, HSPA1B, IBSP, IDO2, IGF2BP1, IGFBP6, IL11, IL1R2, IL1RAPL2, IL33, INKA1, INSM2, ITGA11, ITIH5, IVL, JCHAIN, JUN, JUNB, KCNA10, KCNH5, KCNJ16, KIF26B, KLF1, KLF6, KLK2, KPLCE, KPRP, KRT14, KRT17, KRT2, KRT5, KRT75, KRT77, LCN10, LCN6, LEP, LEPR, LGALS12, LIPM, LOC101059915, LRP2, LRRC7, LRRTM4, LTF, LUZP2, LYPD6B, LYVE1, MAB21L4, MAFF, MAOA, MAP1LC3C, MARCHF4, MASP1, MEDAG, MEOX1, MGP, MGST1, MIXL1, MMP1, MMP10, MMP20, MMRN1, MT1A, MT1M, MUC15, MYBPC1, MYC, MYOC, NAMPT, NDNF, NELL1, NEUROD2, NFKBIZ, NLRP13, NLRP5, NOS1, NPW, NPY2R, NPY5R, NR4A1, NR4A2, NRXN1, NTN3, NTS, NUTM1, OLFM4, OPN1SW, OPRPN, OSR1, OXGR1, PAEP, PAK5, PAX1, PCK1, PCOLCE2, PDK4, PENK, PER1, PI15, PI16, PIGR, PIK3C2G, PIP, PKHD1L1, PLA2G2A, PLAAT5, PLCXD3, PLCZ1, PLD5, PLIN1, PLPP4, PODNL1, POU1F1, PPP1R1A, PRKAG3, PRR30, PRRG3, PSG1, PSPN, PTGFR, PTGS2, PTPRN, PTPRQ, PTPRZ1, PTX3, RAB42, RASD1, RBMXL3, RBP4, RCAN1, RELN, RERGL, RFX6, RGS13, RGS16, RGS2, RGS9BP, RHAG, RIMBP3, RIMBP3B, RNF151, ROPN1, ROS1, S100A12, S100B, SAA1, SAA2, SATL1, SCARA5, SCGB3A2, SCN3B, SELE, SERPINE1, SFRP1, SFTPB, SH2D1B, SHISAL1, SIGLEC12, SIK1, SLC10A1, SLC19A3, SLC24A2, SLC2A14, SLC2A3, SLC34A2, SLC7A14, SLC7A3, SLCO1A2, SLITRK1, SLITRK3, SMOC1, SMYD1, SNTG2, SOCS3, SOWAHD, SPATA31C1, SPATA31C2, SPHKAP, SPMAP2, SPRR1B, SPX, ST6GAL2, STAC2, STC1, STEAP4, SYNDIG1, SYNM, SYT5, TAC1, TAT, TCEAL2, TCEAL5, TEDC1, TEKT1, TENM4, TIMP4, TLL2, TM4SF20, TM4SF4, TM6SF2, TMEFF2, TMEM132B, TMEM132C, TMEM158, TMOD1, TMOD4, TNNT3, TNXB, TPPP3, TRARG1, TRDN, TRHDE, TRIM63, TRIM67, TSC22D3, TSPAN8, TTPA, TUBB1, UGT2B28, UNC13C, VEGFD, VGLL1, VHLL, VTCN1, WEE1, WIF1, WNT2, YWHAE, ZBTB16

Column: 41467_2025_57293_MOESM1_ESM.pdf-5-CEP55
Genes (33): ANLN, ASPM, AURKB, BUB1B, CDC25C, CDC45, CDCA2, CENPF, CKAP2L, CLSPN, DLGAP5, DTL, E2F7, E2F8, EXO1, FOXM1, KIF14, KIF15, KIF18B, KIF23, KIF2C, KIF4A, KNL1, MCM10, MELK, MKI67, NCAPG, NDC80, RRM2, SPC24, TPX2, TROAP, ZNF367

Column: 41467_2025_57293_MOESM1_ESM.pdf-6-HIST1H2BD
Genes (95): ACP1, ANLN, ASPM, BIRC5, BUB1, BUB1B, CCNA2, CCNE2, CDC20, CDC25A, CDC45, CDCA5, CDK1, CDKN3, CENPA, CENPE, CENPF, CEP55, CKS2, CLSPN, DEPDC1, DEPDC1B, DIAPH3, DLGAP5, DNA2, DTL, E2F1, E2F2, ECT2, ESPL1, EXO1, FOXM1, GINS2, GTSE1, H1-5, H2AC13, H2AC15, H2AC16, H2AC17, H2AZ1, H2BC13, H2BC15, H2BC17, H3C10, H3C14, H3C2, H3C3, H3C7, HMMR, IQGAP3, KIF11, KIF14, KIF15, KIF18B, KIF20A, KIF23, KIF4A, KNL1, KNSTRN, KPNA2, LRR1, LYRM2, MCM10, MCM2, MKI67, MYBL2, NCAPD2, NCAPG, NEK2, NUSAP1, PBK, PCLAF, PI4K2B, POLQ, PTTG1, RACGAP1, RCC2, RMI2, RRM2, SAE1, SGO1, SMC2, SMC4, SPC24, STAMBP, STIL, TACC3, TIMELESS, TONSL, TOP2A, TPX2, TROAP, TTK, UHRF1, ZNF367

Column: 41467_2025_57293_MOESM1_ESM.pdf-7-RC3H2
Genes (15): AP1B1, C6orf62, CIAO2A, CISD2, COQ2, DTX3L, H4C12, MRPS22, NADK, NUP210, PPCS, SRSF1, TOR1A, TRIM14, ZBTB33

Column: 41467_2025_57293_MOESM1_ESM.pdf-8-NXF5
Genes (11): ADAMTS1, CCDC27, CCN1, COL9A2, CSRNP1, EGR1, ETS2, KLF9, PER1, PER2, SPRY1

Column: 41467_2025_57293_MOESM1_ESM.pdf-9-MCRIP1
Genes (26): ACTB, ARMC1, CD82, CLDN7, CLTA, EDN2, EEF1B2, EHD1, FOS, GALNT14, GGH, ITPKC, KDELR2, MTFR1, NPM1, NR4A1, PAK4, PDIA6, PIEZO1, RBMS1, RCN1, RNF223, RRS1, SLC29A2, SRF, YTHDF3

Column: 41467_2025_57293_MOESM1_ESM.pdf-10-MFSD13A
Genes (76): ASB13, ASTN2, B4GALNT4, BBOF1, BBS12, C9orf43, CARD19, CCDC74B, CDH18, CENPP, CFAP61, CFAP99, CPLANE2, CPLX1, CYP2R1, DNAI7, EFCAB6, EFCAB7, ESR1, FAM110B, FAM120AOS, FBXO43, FOXO6, GKAP1, GRAMD1C, GVQW3, IGF1R, KAT8, KATNAL2, KCNU1, KCTD21, KDM4B, KIF27, KRABD2, LRIG1, LRRC23, LTO1, MLANA, MORN1, NPIPB9, NT5C3B, NXNL2, ODAD4, PAGR1, PGBD1, PGPEP1, PHF7, PKIB, PPM1J, PRR14, RALGPS1, REPS2, RTN4RL1, SAMD15, SAXO1, SEMA3B, SIAH2, SIRT3, SLC14A2, SLC15A5, SLC7A9, TLCD3B, TPH1, TPRG1, TRIM66, TSHZ1, UCN, YPEL1, ZKSCAN4, ZKSCAN8, ZNF547, ZNF629, ZNF688, ZNF764, ZNF792, ZSCAN26

Column: 41467_2025_57293_MOESM1_ESM.pdf-11-APOL1
Genes (6): AQP9, CCL7, CCL8, ETV7, SLC12A3, STAT2

Column: 41467_2025_57293_MOESM1_ESM.pdf-15-NCAPG
Genes (9): AURKA, BUB1B, CCNB2, FANCI, KIF20A, ORC6, PRC1, RAD51AP1, UBE2C

Column: 41467_2025_57293_MOESM1_ESM.pdf-15-PLK1
Genes (11): AURKA, AURKB, BUB1, BUB1B, CDK1, CHEK1, MELK, NEK2, PBK, PLK4, TTK

Column: 41467_2025_57293_MOESM1_ESM.pdf-15-HLA-E
Genes (5): CXCL13, GZMB, IKZF1, IRF1, PRF1

Column: 41467_2025_57293_MOESM1_ESM.pdf-15-IFI44
Genes (18): HERC5, HERC6, IFI27, IFI44L, IFI6, IFIH1, IFIT1, IFIT2, IFIT3, ISG15, MX1, OAS1, OAS2, OAS3, OASL, RIGI, RSAD2, SAMD9

Column: 41467_2025_57293_MOESM1_ESM.pdf-15-CD52
Genes (5): CD52, CD8A, IL7R, NCOR2, POU2AF1

Column: 41467_2025_57293_MOESM1_ESM.pdf-15-MX1
Genes (9): HERC6, IFI44, IFI44L, IFIT1, IFIT2, OAS1, OAS3, RIGI, RSAD2

Column: 41467_2025_57293_MOESM1_ESM.pdf-15-ACADVL
Genes (31): ADPGK, ATOSB, B4GALT7, BCL2L2, CCND1, CHMP5, DDA1, DGKA, DYNLT3, GBE1, GDNF, KLC1, MT-CYB, NOL3, P4HA2, PDLIM4, PLK3, PLXNA3, POFUT2, RAI14, SCOC, SLC10A3, SLC16A3, SUSD6, TAF13, TMEM87B, TOLLIP, TSPAN13, UFM1, ZBTB7A, ZNHIT1

Column: 41467_2025_57293_MOESM1_ESM.pdf-15-ARHGAP35
Genes (22): ARID2, ASCC1, C2CD5, CNTLN, CREBBP, EFNB3, GSTM4, ICE1, KCTD3, MEIS1, NFIA, PATZ1, PCIF1, PDS5B, RHNO1, SMO, SPATA6, SPIN4, STAG1, TRDMT1, USP6NL, ZC3H4

Column: 41467_2025_57293_MOESM1_ESM.pdf-15-BTG2
Genes (21): ANGPTL2, APOBEC3B, CCDC74B, CRABP2, DAO, E2F2, E2F7, EPN3, EVL, IER5, IGFBP2, LOXL4, LY6D, METTL27, NECTIN4, NXPH4, PPM1D, PRODH, SLC48A1, SLC52A1, SULF2

Column: 41467_2025_57293_MOESM1_ESM.pdf-15-APOL1
Genes (43): APOL3, ATF3, BATF2, BIRC3, C3, CD163L1, CD82, CLDN1, COL17A1, CTSS, CXCL2, CYP1A1, DUSP6, EPSTI1, GBP4, GCA, GMPR, GNG11, HERC5, ICAM1, IDO1, IFI27, IFI30, IL1A, IL1B, IL1RN, IL32, ISG20, ITGB3, LCP1, LGALS9, MLKL, MMP12, MYD88, OASL, PLAU, PMAIP1, RSPO3, RTP4, S1PR3, TNFAIP3, TNFAIP6, TNFRSF1B

Column: 41467_2025_57293_MOESM1_ESM.pdf-15-ABAT
Genes (9): BBOF1, CA12, CACNA1D, GATA3, LRIG1, MCCC2, MINDY1, MYB, SCUBE2

Column: 41467_2025_57293_MOESM1_ESM.pdf-15-GAS1
Genes (74): AKAP12, AKT3, ANK2, AP1S2, C1R, C1S, CALD1, CCL2, CD163, CDH11, CHRDL1, COL6A2, CSRP2, CXCL12, CXCL13, CYP1B1, DCN, DDR2, DPT, DPYSL3, DSE, EFEMP1, EMP3, EVI2A, F13A1, FBN1, FERMT2, FHL1, FLRT2, FN1, FXYD6, FYN, GLIPR1, GLYR1, HEG1, IGF1, JAM2, KCNJ8, LOX, LY96, MAF, MAFB, MAP1B, MFAP4, MRC1, MS4A4A, MYLK, NAP1L3, PDZRN3, PLEKHO1, PTGIS, PTPRC, PTX3, QKI, RARRES2, RECK, RGS2, SACS, SERPINF1, SERPING1, SFRP1, SRGN, SRPX, SYNE3, TCF4, TUBA1A, TUBB6, UCHL1, VCAM1, VIM, WIPF1, ZEB1, ZEB2, ZFPM2

Column: 41467_2025_57293_MOESM1_ESM.pdf-15-KRT19
Genes (74): AGR2, AP1M2, ARHGAP8, ATP2C2, CBLC, CD24, CDC50B, CDH1, CDS1, CEACAM1, CEACAM5, CEACAM6, CEACAM7, CKMT1A, CLDN3, CLDN4, CLDN7, CXADR, DDR1, EHF, ELF3, ELMO3, EPCAM, ERBB2, ERBB3, ESRP1, ESRP2, FA2H, FXYD3, GALNT3, GPRC5A, INAVA, JUP, KRT18, KRT7, KRT8, LAD1, LLGL2, LSR, MAP7, MAPK13, MLPH, MUC1, MYO5C, NQO1, OVOL2, PERP, PLPP2, PLS1, POF1B, PRR15L, PRSS8, PTK6, RAB11FIP1, RAB25, RBM47, RNF128, S100A14, S100P, SCNN1A, SLC44A4, SPINT1, SPINT2, ST14, TACSTD2, TFF1, TFF3, TJP3, TMC5, TMPRSS2, TMPRSS4, TOX3, TSPAN1, TTC39A

Column: 41467_2025_57293_MOESM1_ESM.pdf-15-ADAM12
Genes (51): ADAMTS12, ADAMTS2, AEBP1, ANGPTL2, ANTXR1, AXL, BNC2, CALD1, CDH2, CMTM3, CNRIP1, COL10A1, COL1A1, COL1A2, COL3A1, COL5A1, COL5A2, COL6A1, COL6A2, COL6A3, COL8A1, DACT1, EMP3, FAP, FBN1, FN1, FSTL1, GPC6, GYPC, HTRA1, INHBA, ITGA11, LOXL2, LRRC15, MMP2, MSRB3, NAP1L3, NID2, OLFML2B, PCOLCE, PDGFRB, PMP22, POSTN, SPARC, SPOCK1, SULF1, SYT11, THBS2, VCAN, VIM, ZEB2

Column: 41467_2025_57293_MOESM1_ESM.pdf-15-AP1G1
Genes (24): ADGRG1, ATP8B1, CDH1, CDS1, CGN, CLDN4, CNOT1, CTNND1, DYNC1LI2, ERBB3, ESRP1, ESRP2, F11R, GALNT3, GRHL2, HOOK1, IRF6, MAP7, MARVELD2, MARVELD3, MYO5B, OCLN, PRSS8, SPINT1

Column: 41467_2025_57293_MOESM1_ESM.pdf-16-BICC1
Genes (53): ANGPTL2, ASPN, C1orf54, CAVIN1, CDH2, CEP170, CLEC2B, CLIC4, COL5A2, COL6A1, COLEC12, CRYAB, CSF2RB, CTSK, CXCR4, ENPP2, FGL2, FLI1, GFPT2, GIMAP4, GPM6B, GREM1, GUCY1B1, IGFBP5, IL10RA, JAM3, LHFPL6, MOXD1, MS4A6A, MYH10, OLFML2B, PALM2AKAP2, PCOLCE, PLXNC1, PMP22, RUNX1T1, SAMSN1, SFRP4, SLC2A3, SNAI2, SOBP, SPARC, SPOCK1, SYT11, TAGLN, TNC, TNS1, TPM2, TRPC1, TWIST1, VCAN, VSIG4, ZCCHC24

Column: 41467_2025_57293_MOESM1_ESM.pdf-16-GALE
Genes (53): ABCC3, ABHD11, ADGRG1, AKR1B10, AZGP1, BIK, BSPRY, CD2AP, CYB561, DHCR24, DSG2, EPB41L4B, EPN3, EPS8L2, EXPH5, EZR, F11R, FGFR3, FUT3, GDF15, GMDS, GRHL2, HDHD3, IRF6, LRRC1, MANSC1, MISP, MST1R, OCLN, PGCKA1, PHLDA2, PKP3, PLLP, PPL, PSCA, RAPGEFL1, SH3YL1, SLC16A5, SLC35A3, SLC67A1, SPAG1, SPDEF, STAP2, STYK1, SYNGR2, TJP2, TOB1, TOM1L1, TRPM4, TSPAN8, TUFT1, VAMP8, VAV3
